Gene lists read by software from the paper's tables and supplementary files (Rummagene). Names were converted to human gene symbols, whatever the organism studied; row order is not kept.

Genes (6): CD38, GAPDH, OXTR, TET1, TET2, TET3
Column: ACEL-24-e70198.nxml-TABLE_1-Target_mRNA

Paper: PMC12507420
